Gene lists read by software from the paper's tables and supplementary files (Rummagene). Names were converted to human gene symbols, whatever the organism studied; row order is not kept.

Genes (1926): AAK1, AATF, ABCA2, ABCF1, ABHD14B, ABHD17A, ABHD2, ABI1, ABI3, ABLIM1, ABRACL, ACADVL, ACAP1, ACAP2, ACIN1, ACP5, ACSL4, ACTB, ACTG1, ACTN4, ACTR1A, ACTR2, ACTR3, ADAM8, ADAR, ADD1, ADD3, ADGRE5, ADGRG1, ADGRG5, ADSS2, AFAP1L2, AFTPH, AGFG1, AGO2, AHNAK, AIP, AK2, AKAP13, AKAP5, AKAP9, AKIRIN1, AKNA, AKR1B1, AKT1, ALDOA, ALKBH5, ALOX5AP, ANAPC11, ANAPC16, ANAPC5, ANKRD10, ANKRD11, ANKRD12, ANKRD13D, ANKRD44, ANP32A, ANP32B, ANP32E, ANXA1, ANXA11, ANXA2, ANXA5, ANXA6, ANXA7, AOAH, AP2B1, AP2M1, AP2S1, AP3D1, APBB1IP, APH1A, APMAP, APOBEC3C, APOBEC3G, APOL6, APRT, ARAP2, ARF1, ARF3, ARF6, ARGLU1, ARHGAP15, ARHGAP18, ARHGAP25, ARHGAP30, ARHGAP4, ARHGAP45, ARHGAP9, ARHGDIB, ARHGEF1, ARHGEF12, ARHGEF3, ARHGEF6, ARID1A, ARID1B, ARID4A, ARID4B, ARID5A, ARID5B, ARL4C, ARL6IP1, ARL6IP5, ARLN, ARPC2, ARPC3, ARPC4, ARPC5, ARPC5L, ARPP19, ARRB2, ASH1L, ASXL2, ATF4, ATF6B, ATF7IP, ATM, ATP11B, ATP1A1, ATP1B3, ATP2A2, ATP2A3, ATP2B4, ATP5F1A, ATP5F1B, ATP5F1C, ATP5F1D, ATP5F1E, ATP5IF1, ATP5MC2, ATP5MC3, ATP5ME, ATP5MF, ATP5MG, ATP5MJ, ATP5PB, ATP5PD, ATP5PF, ATP5PO, ATP6AP1, ATP6AP2, ATP6V0B, ATP6V0E1, ATP6V1E1, ATP6V1F, ATP6V1G1, ATRAID, ATRX, ATXN1, ATXN7, AUP1, AURKAIP1, B2M, B4GALT1, BAG6, BANF1, BATF, BAX, BAZ1A, BAZ1B, BBLN, BBX, BCAP31, BCL11B, BCL2, BCL2L11, BCLAF1, BDP1, BHLHE40, BICDL1, BIN1, BIN2, BIRC2, BIRC3, BIRC6, BLOC1S1, BLOC1S6, BLTP1, BOD1L1, BPTF, BRD10, BRD2, BRD4, BRK1, BSG, BST2, BTF3, BTG1, BTG2, BTN3A1, BTN3A2, BTN3A3, BUB3, BZW1, C11orf58, C12orf57, C12orf75, C19orf53, C21orf91, C6orf62, C6orf89, C9orf78, CAB39, CABIN1, CACYBP, CALCOCO2, CALM1, CALM2, CALM3, CALR, CAMK4, CANX, CAPG, CAPN1, CAPN2, CAPNS1, CAPRIN1, CAPZA1, CAPZB, CARD11, CARD16, CARD8, CARS1, CASP1, CASP4, CASP8, CAST, CBLB, CBX3, CBX5, CCAR1, CCDC12, CCDC186, CCDC69, CCDC88B, CCDC88C, CCL3L3, CCL4, CCL4L2, CCL5, CCM2, CCND2, CCND3, CCNDBP1, CCNI, CCNL1, CCNL2, CCNY, CCR5, CCSER2, CCT2, CCT3, CCT6A, CCT7, CCT8, CD101, CD164, CD2, CD226, CD247, CD2BP2, CD37, CD3D, CD3E, CD3G, CD44, CD46, CD47, CD48, CD5, CD52, CD53, CD6, CD63, CD69, CD7, CD74, CD81, CD82, CD84, CD8A, CD8B, CD96, CD99, CDC37, CDC42, CDC42EP3, CDC42SE2, CDC5L, CDK12, CDK13, CDK2AP2, CDK6, CDKN1B, CDV3, CELF1, CELF2, CEP350, CEP57, CEP85L, CERKL, CERT1, CFL1, CFLAR, CGGBP1, CHCHD2, CHD1, CHD2, CHD3, CHD4, CHD8, CHMP2A, CHST11, CHST12, CHTOP, CHURC1, CIAO1, CIAO2B, CIB1, CIRBP, CITED2, CIZ1, CLDND1, CLEC2B, CLEC2D, CLIC1, CLIC3, CLIP1, CLK1, CLPP, CLSTN3, CLTA, CLTB, CLTC, CMC1, CMIP, CMPK1, CMTM3, CMTM6, CNBP, CNDP2, CNOT2, CNOT6L, CNOT7, CNPPD1, CNPY3, CNTRL, COMMD6, COMMD7, COPA, COPB1, COPE, COPS6, COPS9, COPZ1, CORO1A, COTL1, COX4I1, COX5A, COX5B, COX6A1, COX6B1, COX6C, COX7A2, COX7A2L, COX7B, COX7C, COX8A, COXFA4, CPD, CPNE1, CPNE3, CREB1, CREBBP, CREBRF, CREBZF, CREM, CRIM1, CRTAM, CRYBG1, CSDE1, CSF1, CSK, CSNK1D, CSNK1G2, CSNK2A1, CSNK2B, CST7, CSTB, CTBP1, CTCF, CTDSP1, CTLA4, CTNNB1, CTSB, CTSC, CTSD, CTSS, CTSW, CUTA, CXCL13, CXCR3, CXCR4, CXCR6, CXorf38, CYB5B, CYBA, CYBC1, CYCS, CYFIP2, CYLD, CYRIB, CYTH1, CYTH4, CYTIP, DAD1, DAP3, DAPK2, DARS1, DAXX, DAZAP1, DAZAP2, DBI, DBNL, DCAF5, DCAF7, DCTN2, DCXR, DDB1, DDX17, DDX18, DDX21, DDX23, DDX24, DDX27, DDX39A, DDX3X, DDX46, DDX5, DDX6, DEF6, DEK, DENND1B, DENND1C, DENND2D, DENR, DGKA, DGKH, DGKZ, DGUOK, DHX36, DHX9, DIAPH1, DIP2A, DNAJA1, DNAJA2, DNAJB1, DNAJB14, DNAJB6, DNAJC1, DNAJC8, DNM2, DNMT1, DNPH1, DNTTIP2, DOCK10, DOCK2, DOCK8, DOK2, DPP7, DR1, DRAP1, DSTN, DTHD1, DUS1L, DUSP1, DUSP16, DUSP2, DUSP4, DUT, DYNC1H1, DYNLL1, DYNLL2, DYNLRB1, DYNLT1, DYRK1A, ECH1, EDF1, EEF1A1, EEF1B2, EEF2, EEIG1, EFCAB14, EFHD2, EHD1, EID1, EIF1, EIF2AK1, EIF2AK2, EIF2S2, EIF2S3, EIF3A, EIF3D, EIF3E, EIF3F, EIF3G, EIF3H, EIF3I, EIF3J, EIF3K, EIF4A2, EIF4B, EIF4EBP2, EIF4G1, EIF4G2, EIF4G3, EIF4H, EIF5, EIF5A, EIF5B, ELF1, ELK4, ELOB, ELOVL5, EMB, EMC7, EML4, EMP3, ENO1, ENSA, ENTPD1, EOMES, EP300, EPC1, EPRS1, EPS15, EPSTI1, ERAP2, ERBIN, ERGIC3, ERH, ERLEC1, ERP29, ERP44, ESYT1, ESYT2, ETNK1, ETS1, ETV1, EVI2A, EVI2B, EVL, EWSR1, EZR, F2R, FAM107B, FAM111A, FAM120A, FAM3C, FAM50A, FAM53B, FAM78A, FAM89B, FASLG, FASTK, FAU, FBL, FBRS, FBXO7, FBXW5, FCMR, FDFT1, FERMT3, FGD3, FGFR1OP2, FKBP1A, FKBP5, FKBP8, FLI1, FLII, FLNA, FLOT2, FMNL1, FNBP1, FNBP4, FOS, FOSB, FOXO1, FOXP1, FRYL, FTL, FUBP1, FUS, FUT8, FXR1, FXYD5, FYB1, FYN, FYRD1, FYTTD1, G3BP1, G3BP2, GABARAPL1, GABPB1, GAK, GALM, GALNT1, GALNT2, GANAB, GATA3, GATAD2B, GBP1, GBP2, GBP3, GBP4, GBP5, GCC2, GDI1, GDI2, GFI1, GFOD1, GGA1, GGA2, GGNBP2, GHITM, GIGYF2, GIMAP1, GIMAP2, GIMAP4, GIMAP6, GIMAP7, GLCCI1, GLG1, GLIPR2, GLS, GLUD1, GMFG, GMIP, GNAI2, GNAS, GNB1, GNB2, GNG2, GNG5, GNLY, GNPTAB, GOLGA4, GOLGA7, GOLGA8A, GOLGA8B, GOLGB1, GOLIM4, GOLPH3, GPATCH8, GPBP1, GPBP1L1, GPI, GPR171, GPR65, GPRIN3, GPS1, GPSM3, GPX4, GRAMD1A, GRAP2, GRB2, GRK2, GRSF1, GSDMD, GSPT1, GSTK1, GSTO1, GSTP1, GTF2F1, GTF3A, GUK1, GYG1, GYPC, GZMA, GZMB, GZMH, GZMM, H1-10, H2AZ1, H2AZ2, H3-3B, H6PD, HADHA, HAVCR2, HCLS1, HCST, HDAC1, HDAC7, HDGF, HDLBP, HECA, HELZ, HELZ2, HERC1, HERPUD1, HERPUD2, HIF1A, HIGD2A, HINT1, HIPK1, HK1, HLA-A, HLA-B, HLA-C, HLA-DMA, HLA-DPA1, HLA-DPB1, HLA-DQA1, HLA-DQA2, HLA-DRA, HLA-DRB1, HLA-E, HLA-F, HM13, HMGA1, HMGB1, HMGB2, HMGN1, HMOX2, HNRNPA0, HNRNPA1, HNRNPA1L3, HNRNPA2B1, HNRNPA3, HNRNPC, HNRNPD, HNRNPDL, HNRNPF, HNRNPH1, HNRNPH3, HNRNPK, HNRNPL, HNRNPLL, HNRNPM, HNRNPR, HNRNPU, HNRNPUL1, HNRNPUL2, HOPX, HP1BP3, HSP90AA1, HSP90AB1, HSP90B1, HSPA1A, HSPA1B, HSPA4, HSPA5, HSPA8, HSPA9, HSPB1, HSPD1, HSPE1, HSPH1, HUWE1, ICOS, ID2, IDH2, IDH3G, IDI1, IDS, IER2, IER5, IFI16, IFI27L2, IFI35, IFI44, IFI6, IFITM2, IFNG, IGF2R, IK, IKZF1, IKZF3, IL10RA, IL16, IL27RA, IL2RB, IL2RG, IL32, IL4R, IL6ST, IL7R, ILF2, ILF3, ILRUN, INPP4B, INPP5D, IP6K2, IPCEF1, IQGAP1, IQGAP2, IRAK4, IRF1, IRF2, IRF2BP2, IRF3, IRF7, ISCU, ISG15, ISG20, IST1, ITGA1, ITGA4, ITGAE, ITGAL, ITGB1, ITGB2, ITK, ITM2A, ITM2B, ITM2C, ITSN2, IVNS1ABP, IWS1, JAK1, JAK3, JAML, JPT1, JTB, JUN, JUNB, JUND, KAT2B, KAT6A, KAT6B, KCNAB2, KCTD20, KDELR1, KDM2A, KDM5A, KHDRBS1, KHSRP, KIDINS220, KIF5B, KIR2DL4, KLF13, KLF2, KLF6, KLF9, KLRB1, KLRC1, KLRD1, KMT2A, KMT2C, KMT2E, KPNA4, KPNA6, KPNB1, KRAS, KTN1, LAG3, LAIR2, LAMP1, LAMTOR4, LAMTOR5, LAPTM5, LARP1, LARP7, LASP1, LAYN, LBH, LBR, LCK, LCP1, LCP2, LDHA, LDHB, LDLRAD4, LEPROTL1, LGALS1, LGALS3, LIMD2, LIMS1, LITAF, LMAN1, LMAN2, LMF2, LNPEP, LPIN1, LPIN2, LPXN, LRP10, LRRFIP1, LSM14A, LSM7, LSM8, LSP1, LUC7L2, LUC7L3, LY6E, LYST, M6PR, MACF1, MACROH2A1, MAF, MAF1, MAGED2, MAGT1, MAN1A1, MAN1A2, MAP1LC3B, MAP2K2, MAP3K2, MAP4, MAP4K1, MAP7D1, MAPK1, MAPK1IP1L, MAPKAPK2, MAPKAPK3, MAPRE1, MAPRE2, MARK2, MARK3, MAT2B, MATK, MATR3, MAVS, MBD2, MBNL1, MBP, MCL1, MCM5, MCM6, MCRIP1, MDFIC, MDH1, MDH2, MDM4, MEAF6, MECP2, MED1, MED13, MED15, MESD, METAP2, METRNL, METTL9, MFSD6, MGAT1, MGAT4A, MICAL1, MIDN, MIER1, MKNK2, MLEC, MLLT6, MOB1A, MOB3A, MORF4L1, MPHOSPH8, MRFAP1, MRFAP1L1, MRPL51, MRPL57, MRPS21, MRPS5, MSI2, MSL1, MSN, MT2A, MTCH1, MTDH, MTF2, MTPN, MVP, MX1, MXD4, MYADM, MYCBP2, MYH9, MYL12A, MYL12B, MYL6, MYO1F, MYO1G, MYO7A, MYO9B, MZT2A, MZT2B, N4BP1, N4BP2L2, NAA50, NAB1, NACA, NAP1L1, NAP1L4, NASP, NBEAL2, NBL1, NBN, NBR1, NCKAP1L, NCOA1, NCOA3, NCOA4, NCOR1, NCOR2, NDFIP1, NDFIP2, NDUFA1, NDUFA11, NDUFA2, NDUFA3, NDUFA6, NDUFB1, NDUFB10, NDUFB11, NDUFB2, NDUFB3, NDUFB4, NDUFB7, NDUFB8, NDUFB9, NDUFC2, NDUFS5, NDUFS6, NDUFS8, NDUFV1, NEDD8, NEDD9, NELFCD, NELL2, NEMF, NFATC2, NFATC2IP, NFIL3, NFKB2, NFKBIA, NFKBIZ, NHERF1, NIBAN1, NIN, NIPBL, NIPSNAP1, NKG7, NKTR, NLRC3, NLRC5, NLRP1, NME3, NMI, NMT1, NOL8, NOLC1, NONO, NOP10, NOP53, NOP56, NOP58, NPM1, NR3C1, NR4A2, NRBP1, NRDC, NSA2, NSD1, NSD3, NUB1, NUCB1, NUCB2, NUCKS1, NUCLEOLIN, NUDC, NUDT21, NUFIP2, NUP210, NUTF2, NXF1, OAS2, OASL, OAZ1, OCIAD1, OCIAD2, ODF2L, OFD1, OGA, OGDH, OGT, OPTN, ORAI1, ORMDL1, ORMDL3, OSBPL8, OST4, OSTF1, OTUB1, OTUD5, OXA1L, OXNAD1, P4HB, PA2G4, PABPC1, PABPN1, PACS1, PAFAH1B1, PAG1, PAK2, PAPOLA, PARK7, PARP1, PARP10, PARP14, PARP4, PARP8, PARP9, PARVG, PAXX, PBRM1, PBXIP1, PCBP2, PCED1B, PCF11, PCM1, PCNP, PDAP1, PDCD1, PDCD4, PDCD6IP, PDE3B, PDE4B, PDE4D, PDE7A, PDIA3, PDIA4, PDS5A, PEBP1, PECAM1, PFDN5, PFKP, PFN1, PGGHG, PGK1, PHACTR2, PHB2, PHC3, PHF11, PHF20, PHF20L1, PHF3, PHIP, PHLDA1, PHPT1, PHYKPL, PIK3CD, PIK3IP1, PIK3R1, PIM1, PIM2, PIN1, PIP4K2A, PITPNC1, PITPNM1, PJA2, PKM, PKN1, PLAAT4, PLCB2, PLCG1, PLEC, PLEKHA2, PLEKHF1, PLP2, PLSCR1, PMAIP1, PMF1, PNISR, PNN, PNRC1, PNRC2, POLR1D, POLR2A, POLR2E, POLR2G, POLR2J, POLR2L, POLR3GL, POMP, PPA1, PPDPF, PPHLN1, PPIA, PPIG, PPM1G, PPM1K, PPM1M, PPP1CB, PPP1CC, PPP1R12A, PPP1R15A, PPP1R15B, PPP1R16B, PPP1R18, PPP1R2, PPP1R7, PPP2CA, PPP2R1A, PPP2R5A, PPP2R5C, PPP2R5E, PPP4C, PPP4R2, PPP4R3A, PPP4R3B, PRDM1, PRDX5, PRDX6, PREX1, PRF1, PRKACB, PRKAR1A, PRKCB, PRKCH, PRKCSH, PRKD2, PRKDC, PRKX, PRMT1, PRMT2, PRNP, PRP4K, PRPF38B, PRPF40A, PRPF6, PRPF8, PRR13, PRR5L, PRRC2A, PRRC2C, PSAP, PSD4, PSIP1, PSMA1, PSMA3, PSMA4, PSMA5, PSMA7, PSMB1, PSMB2, PSMB3, PSMB4, PSMB6, PSMB7, PSMB8, PSMB9, PSMC3, PSMC4, PSMC5, PSMD1, PSMD13, PSMD2, PSMD4, PSMD8, PSME1, PSME2, PSME3IP1, PSMF1, PSTPIP1, PTBP1, PTBP3, PTCD3, PTEN, PTGER4, PTGES3, PTK2B, PTMA, PTMS, PTP4A2, PTPN1, PTPN11, PTPN18, PTPN2, PTPN22, PTPN4, PTPN6, PTPN7, PTPRA, PTPRC, PTPRJ, PTTG1, PUF60, PUM1, PUM2, PURA, PYCARD, PYHIN1, R3HDM4, RAB10, RAB11B, RAB14, RAB27A, RAB29, RAB2A, RAB3GAP1, RAB5B, RAB5C, RAB7A, RAB8B, RABAC1, RABGAP1L, RABL6, RAC1, RAC2, RACK1, RAD21, RAD23A, RALA, RALGDS, RALY, RAN, RANBP1, RANBP2, RAP1A, RAP1B, RAPGEF1, RASA2, RASAL3, RASGRP1, RASSF1, RASSF5, RB1CC1, RBBP6, RBBP7, RBCK1, RBL2, RBM10, RBM17, RBM22, RBM25, RBM26, RBM3, RBM38, RBM39, RBM5, RBM6, RBM8A, RBMS1, RBMX, RBPJ, RBX1, RCSD1, REEP5, RESF1, REST, REX1BD, RFC1, RFTN1, RGS1, RGS10, RGS2, RHBDD2, RHOA, RHOB, RHOC, RHOG, RHOH, RHOT2, RIF1, RIN3, RINL, RIPOR2, RNASET2, RNF10, RNF115, RNF125, RNF149, RNF167, RNF187, RNF19A, RNF213, RNF44, RNPEPL1, RNPS1, RO60, ROCK1, ROMO1, RORA, RPL10, RPL10A, RPL11, RPL12, RPL13, RPL13A, RPL14, RPL15, RPL18, RPL18A, RPL19, RPL22, RPL23, RPL24, RPL26, RPL27, RPL27A, RPL28, RPL29, RPL3, RPL30, RPL31, RPL32, RPL34, RPL35, RPL35A, RPL36, RPL36AL, RPL37, RPL37A, RPL38, RPL39, RPL4, RPL41, RPL5, RPL6, RPL7A, RPL7L1, RPL8, RPL9, RPLP0, RPLP1, RPLP2, RPN1, RPN2, RPS10, RPS11, RPS12, RPS13, RPS14, RPS15, RPS15A, RPS16, RPS17, RPS18, RPS19, RPS2, RPS20, RPS21, RPS23, RPS24, RPS25, RPS27, RPS27A, RPS27L, RPS28, RPS29, RPS3, RPS3A, RPS4X, RPS4Y1, RPS5, RPS6, RPS6KA1, RPS6KA3, RPS7, RPS8, RPS9, RPSA, RPSA2, RSBN1, RSBN1L, RSF1, RSL1D1, RSL24D1, RSRC2, RSRP1, RTF1, RTF2, RTN4, RTRAF, RUNX2, RUNX3, RWDD1, S100A10, S100A11, S100A4, S100A6, S100PBP, SAFB, SAFB2, SAMD9, SAMD9L, SAMHD1, SAMSN1, SAP18, SAP30BP, SARAF, SAT1, SBF1, SBNO1, SCAF11, SCAMP2, SCAND1, SCML4, SCP2, SDF4, SDHA, SDHC, SEC11A, SEC31A, SEC61A1, SEC61B, SEC61G, SEC62, SEC63, SEL1L3, SELENOF, SELENOK, SELENOS, SELENOT, SELENOW, SELPLG, SEM1, SEMA4D, SENP6, SERBP1, SERF2, SERINC1, SERINC3, SERP1, SERPINB1, SERPINB9, SERTAD2, SET, SETD2, SETD5, SETX, SF1, SF3A1, SF3A3, SF3B1, SF3B2, SF3B3, SF3B5, SFPQ, SFSWAP, SFXN1, SH2D1A, SH2D2A, SH3BGRL, SH3BGRL3, SH3BP1, SH3BP2, SH3GLB1, SH3KBP1, SHFL, SHISA5, SHKBP1, SIGIRR, SIPA1, SIRPG, SIT1, SIVA1, SKAP1, SKP1, SLA, SLA2, SLAIN2, SLAMF6, SLAMF7, SLC1A5, SLC25A3, SLC25A5, SLC25A6, SLC2A3, SLC2A4RG, SLC38A1, SLC38A2, SLC3A2, SLC44A2, SLC75A1, SLC7A5, SLFN12L, SLFN5, SLK, SLTM, SLU7, SMAP2, SMARCA2, SMARCA4, SMARCA5, SMARCC1, SMARCE1, SMC1A, SMC3, SMC4, SMC5, SMCHD1, SMG1, SNAP47, SNRNP200, SNRNP70, SNRPB, SNRPB2, SNRPD2, SNRPD3, SNRPN, SNTB2, SNU13, SNW1, SNX17, SNX3, SNX6, SNX9, SOCS1, SOD1, SON, SP100, SP110, SP140, SPATA13, SPCS1, SPCS2, SPCS3, SPEN, SPN, SPOCK2, SPPL2A, SPTAN1, SRGN, SRI, SRP14, SRP72, SRP9, SRPRA, SRRM1, SRRM2, SRRT, SRSF1, SRSF10, SRSF11, SRSF2, SRSF3, SRSF4, SRSF5, SRSF6, SRSF7, SSB, SSBP1, SSH1, SSR1, SSR2, SSR3, SSR4, SSRP1, SSU72, ST13, ST3GAL1, ST3GAL5, STAG2, STARD7, STAT1, STAT3, STAT4, STAT5A, STAT5B, STAT6, STAU1, STIM1, STIM2, STING1, STIP1, STK10, STK17A, STK17B, STK4, STOM, STT3B, STX16, STXBP2, SUB1, SUGP2, SUMO2, SUPT16H, SUPT3H, SUPT5H, SURF4, SUSD6, SUZ12, SYAP1, SYF2, SYNCRIP, SYNE1, SYNE2, SYNGR2, SYNRG, SYT11, SYTL1, SYTL2, SYTL3, SZRD1, TAB2, TACC1, TADA3, TAF10, TAF15, TAF1D, TAF7, TAGAP, TAGLN2, TALDO1, TANK, TAOK1, TAOK3, TAP1, TAP2, TAPBP, TARDBP, TASOR, TAX1BP1, TBC1D10C, TBC1D4, TBCB, TBL1XR1, TC2N, TCEA1, TCERG1, TCF25, TCIRG1, TENT5C, TERF2IP, TES, TESPA1, TFRC, TGFB1, TGFBR2, TGOLN2, THEMIS, THOC2, THRAP3, THUMPD1, TIA1, TIAL1, TIGIT, TKT, TLE5, TLK1, TLN1, TM9SF3, TMA7, TMBIM1, TMBIM6, TMC6, TMC8, TMCO1, TMED10, TMED2, TMED4, TMED9, TMEM109, TMEM123, TMEM14B, TMEM230, TMEM248, TMEM258, TMEM259, TMEM43, TMEM50A, TMEM59, TMF1, TMOD3, TMPO, TMSB10, TMSB4X, TMX1, TMX4, TNFAIP3, TNFAIP8, TNFRSF14, TNFRSF18, TNFRSF1B, TNFRSF9, TNFSF10, TNFSF4, TNIP1, TNIP3, TNRC6B, TOB1, TOMM20, TOMM7, TOP1, TOP2B, TOR1AIP1, TOX, TOX4, TPI1, TPM3, TPM4, TPP1, TPR, TPT1, TRA2A, TRA2B, TRABD, TRAF1, TRAF3IP3, TRAF5, TRAM1, TRAPPC1, TRAT1, TRIM14, TRIM22, TRIM28, TRIM33, TRIM38, TRIM56, TRIM69, TRIM8, TRIP12, TRIR, TRMT112, TSC22D3, TSC22D4, TSEN54, TSPAN14, TSPAN17, TSPAN5, TSPO, TSPYL2, TSTD1, TTC1, TTC14, TTC3, TTN, TUBA1A, TUBA4A, TUBB, TUFM, TUG1, TUT4, TUT7, TWF2, TXN2, TXNIP, TYK2, VAMP2, VAMP8, VAPA, VASP, VAV1, VCAM1, VCP, VDAC1, VHL, VIM, VMP1, VOPP1, VPS13C, VPS28, VPS4B, WAC, WAPL, WAS, WASF2, WBP11, WBP2, WDR1, WDR26, WDR82, WDR83OS, WIPF1, WIPF2, WNK1, WSB1, WTAP, XCL2, XIAP, XPO1, XRCC5, XRCC6, XRN1, XRN2, YARS1, YBX1, YME1L1, YPEL3, YPEL5, YTHDC1, YTHDF2, YWHAB, YWHAE, YWHAH, YWHAQ, YWHAZ, YY1, ZAP70, ZBED2, ZBP1, ZBTB1, ZBTB38, ZBTB4, ZBTB7A, ZC3H13, ZC3H15, ZC3H18, ZC3H7A, ZC3HAV1, ZDHHC20, ZEB1, ZFAND5, ZFP36, ZFP36L1, ZFP36L2, ZFR, ZKSCAN1, ZMAT2, ZMIZ1, ZNF101, ZNF106, ZNF148, ZNF207, ZNF24, ZNF292, ZNF638, ZNF644, ZNF655, ZNF683, ZNF791, ZNF800, ZNFX1, ZNHIT1, ZRANB2, ZYX
Column: 12885_2025_13957_MOESM8_ESM.xlsx-Sheet1-Supplementary_Table_6_List_of_differentially_expressed_genes_of_CD8-C0-CXCL13_T_cell_cluster

Paper: PMC11954285 (part 2 of 2)
